Source: Rummagene, which extracts columns of genes from supplementary tables. Genes are given as human symbols even where the study used another organism, and not in the table's order.

Genes (39): SLCO5A1, HSD11B1, TNF, OASL, SPHK1, IL15, CCL15, SLC31A2, CHI3L2, BCL2A1, PSMA2, AK3, SLC2A6, GADD45G, IL15RA, PSMB9, PFKFB3, PSME2, IL6, CCL20, IL12B, CXCL9, CCR7, IL7R, CXCL11, XAF1, IL2RA, PLA1A, OAS2, NAMPT, PFKP, FAS, CCL5, SLC7A5, TNFSF10, CCL19, BIRC3, IDO1, CXCL10
Column: Table_4.xlsx-M1-Unnamed_1
Caption: responses were functionally relevant to Mes-C2, Mes-C3, Mes-C7, and Mes-C8 ( Figure 7E ; **Supplementary Table 4**)  Click here for additional data file

Genes (24): P2RY13, CLEC7A, CXCR4, MS4A4A, IGF1, HEXB, SLCO2B1, SLC38A6, SLC4A7, CD302, LIPA, CCL18, LPAR6, MSR1, CD36, CCL13, TGFBR2, CTSC, HRH1, TLR5, MS4A6A, P2RY14, CCL23, MRC1
Column: Table_4.xlsx-M2-Unnamed_1
Caption: responses were functionally relevant to Mes-C2, Mes-C3, Mes-C7, and Mes-C8 ( Figure 7E ; **Supplementary Table 4**)  Click here for additional data file

Paper: PMC9226584
